Source: Rummagene, which extracts columns of genes from supplementary tables. Genes are given as human symbols even where the study used another organism, and not in the table's order.

Genes (8): GAPDH, CNTF, GRIN1, MAP2, BDNF, GFAP, DLG4, CREB1
Column: jad-82-jad201599.nxml--Specificity
Caption: by 2%agarose gel electrophoresis. The RT-PCR primers used in this study are shown in **Table 2**  PCR primers used in this studyBDNFCNTFNR1NR2ANR2BGluR1PSD95SynapsinSynaptophysinMAP2

Genes (6): BDNF, DLG4, CNTF, GRIN2A, MAP2, GRIN2B
Column: jad-82-jad201599.nxml--Gene_name
Caption: by 2%agarose gel electrophoresis. The RT-PCR primers used in this study are shown in **Table 2**  PCR primers used in this studyBDNFCNTFNR1NR2ANR2BGluR1PSD95SynapsinSynaptophysinMAP2

Paper: PMC8385525
